Paper: PMC12832601
Gene lists read by software from the paper's tables and supplementary files (Rummagene). Names were converted to human gene symbols, whatever the organism studied; row order is not kept.

Column: JAR-39-e70188.nxml-TABLE_2-Participant
Genes (5): C2, C3, C4A, C5, SLC10A4
